Paper: PMC6143271
Source: Rummagene, which extracts columns of genes from supplementary tables. Genes are given as human symbols even where the study used another organism, and not in the table's order.

Column: pgen.1007650.s017.xlsx-Sheet1-Unnamed_4
Caption: EPAS1 (PBS = 1.073, rs73926264) and EGLN1 (PBS = 0.797, rs186996510; S3 Text and **S5 Table**)  The 189 genomic regions harboring excess top 0.1% PBS SNPs in Tibetans.(XLSX)  Click here for additional data file
Genes (176): ACTL8, ACVR1B, ADAMTSL3, ADARB2, AFF2, AKT3, ALG10, ALG10B, AMIGO2, AMY1A, ANO6, APOD, AQP2, ARHGAP28, ARHGAP42, ASAP1, ASS1, ATRN, BEST1, C1orf21, C2orf42, CADM1, CALCOCO1, CAMK1, CCDC141, CCDC66, CCND2, CDH12, CDH13, CERS4, CFH, CLVS1, CNTN6, CNTNAP4, CPNE8, CRIM1, CSMD3, CTNNB1, CYFIP1, CYP1A2, DAB1, DCAF5, DCC, DCHS2, DDX3X, DLGAP1, DMRTA1, DNAH5, DNMT3A, DUSP21, EEPD1, EGLN1, EIF3H, EPAS1, ERCC4, EVC2, FAM20A, FAM221A, FAM47A, FCGR3A, FLRT2, FOXE3, FRMD4A, FSHR, FUT8, GALNT16, GALNTL5, GATB, GBE1, GIGYF2, GK, GLCCI1, GPC5, GPR88, GRIN3A, GRXCR1, HABP2, HACD2, HAND2, HES1, HS3ST1, IFNG, IFNGR1, INO80D, INSIG1, ITPR1, KCNMA1, KCNS3, KDM5A, KHDRBS2, KLHDC8A, LMNTD1, LRP1B, LRRC4C, MAP3K4, MCTP2, MICA, MLC1, MMP20, MN1, MOB3C, MPHOSPH6, MSRA, MTARC1, MXRA5, MYH3, MYO5A, MYOF, NCOA1, NEGR1, NID1, NOVA1, NOX3, NRSN1, NUDT12, OAS1, OLA1, OLFM4, PCDH7, PDE4B, PKP2, PLEKHG1, PLXDC2, PNCK, POLR1F, PPIC, PRIM2, PRKN, PRR15, RAD51B, RBX1, RGMA, RHOBTB1, RPS24, RPS6KC1, RUNX1, SERPINH1, SGMS2, SH3PXD2A, SIK1, SLC17A1, SMAD1, SMIM14, SPANXN1, SPI1, SPRED2, STK38L, STPG2, TAFA1, TBC1D1, TFRC, TGFB2, TGFBR3, TIMD4, TMEM106B, TMEM132C, TMX3, TNFAIP2, TRIM67, TSC22D2, TSKU, TTLL7, UBE2H, UBIAD1, UMOD, USP34, VPS41, WDR27, WDSUB1, WSCD1, WWC3, WWOX, ZFP36L2, ZNF443, ZNF623, ZNF827

Column: pgen.1007650.s017.xlsx-Sheet1-Unnamed_6
Genes (71): ACTL8, ACTN1, ADAMTSL3, ADARB2, ADCY5, AFF2, AKT3, APOD, ARHGAP28, ATRN, BEST1, C1orf21, CCDC141, CCND2, CERS4, CFH, CPNE8, CYFIP1, DAB1, DCC, DCHS2, DDX3X, DLGAP1, DMRTA1, DNAH5, DNMT3A, EEPD1, FCGR3A, FRMD4A, FSHR, GALNTL5, GPR88, ITPR1, KCNMA1, KHDRBS2, KLHDC8A, LMNTD1, MAP3K4, MICA, MMP20, MTARC1, MXRA5, MYH3, MYO5A, MYOF, NCOA1, NEGR1, NID1, NOX3, OLA1, PDE4B, PLEKHG1, PRIM2, PRKN, RAD51B, RHOBTB1, SGMS2, SLC17A1, SMIM14, SPRED2, TAFA1, TBC1D1, TGFBR3, TIMD4, TMEM132C, TSC22D2, UBE2H, VPS41, WWC3, WWOX, ZNF623
